Paper: PMC5165695
Gene lists read by software from the paper's tables and supplementary files (Rummagene). Names were converted to human gene symbols, whatever the organism studied; row order is not kept.

Column: v1.xml-Table_1-Gene
Genes (5): YWHAZ, TP53, MED1, FADD, PTK2
